Paper: PMC9942693
Gene lists read by software from the paper's tables and supplementary files (Rummagene). Names were converted to human gene symbols, whatever the organism studied; row order is not kept.

Column: v1.xml-Table_II-Target
Genes (9): CD19 CD22 CD33 CD7 ERBB2 FOLH1 KLRK1 MUC1 TNFRSF17
